Gene lists read by software from the paper's tables and supplementary files (Rummagene). Names were converted to human gene symbols, whatever the organism studied; row order is not kept.

Genes (9): ITGB4 YBX1 IGF2BP1 PCBP1 C1QBP LIMCH1 ACTG1 RPL34 PAWR
Column: 41392_2023_1685_MOESM1_ESM.docx-3-Protein
Caption: various NSCLC cell lines than in normal bronchial epithelial cells (Fig. 1d, Supplementary Fig. **1a–c**)  Supplementary Materials

Genes (10): ESYT2 EIF4G2 COPB2 SRRM1 SPATA7 PDCD6IP HKDC1 SMARCAL1 THRAP3 DHX36
Column: 41392_2023_1685_MOESM1_ESM.docx-4-Protein
Caption: various NSCLC cell lines than in normal bronchial epithelial cells (Fig. 1d, Supplementary Fig. **1a–c**)  Supplementary Materials

Paper: PMC10625632
